Gene lists read by software from the paper's tables and supplementary files (Rummagene). Names were converted to human gene symbols, whatever the organism studied; row order is not kept.

Genes (83): ATXN3, BAP1, BRCC3, COPS5, CYLD, JOSD1, JOSD2, MPND, MYSM1, OTUB1, OTUB2, OTUD1, OTUD3, OTUD4, OTUD5, OTUD6A, OTUD6B, OTUD7A, OTUD7B, PAN2, PRPF8, PSMD14, STAMBP, STAMBPL1, TAF1D, TNFAIP3, UCHL1, UCHL3, UCHL5, USP1, USP10, USP11, USP12, USP13, USP14, USP15, USP16, USP17L2, USP18, USP19, USP2, USP20, USP21, USP22, USP25, USP26, USP27X, USP28, USP29, USP3, USP30, USP31, USP32, USP33, USP34, USP35, USP36, USP37, USP38, USP39, USP4, USP40, USP42, USP43, USP44, USP45, USP46, USP47, USP48, USP49, USP5, USP50, USP51, USP53, USP54, USP6, USP7, USP8, USP9X, USPL1, VCPIP1, YOD1, ZRANB1
Column: aar2824_TableS3.xlsx-Sheet1-Unnamed_1
Caption: http://advances.sciencemag.org/cgi/content/full/4/5/eaar2824/DC1

Genes (81): ATXN3, ATXN3L, BAP1, BRCC3, CYLD, JOSD1, JOSD2, MPND, MYSM1, OTUB1, OTUB2, OTUD1, OTUD3, OTUD4, OTUD5, OTUD6A, OTUD6B, PAN2, PRPF8, PSMD14, STAMBP, STAMBPL1, TNFAIP3, UCHL1, UCHL3, UCHL5, USP1, USP10, USP11, USP12, USP13, USP14, USP15, USP16, USP18, USP19, USP2, USP20, USP21, USP22, USP24, USP25, USP26, USP27X, USP28, USP29, USP3, USP30, USP31, USP32, USP33, USP34, USP35, USP36, USP37, USP38, USP39, USP4, USP40, USP42, USP43, USP44, USP45, USP46, USP47, USP48, USP49, USP5, USP50, USP51, USP53, USP54, USP6, USP7, USP8, USP9X, USP9Y, USPL1, VCPIP1, YOD1, ZRANB1
Column: aar2824_TableS1.xlsx-Sheet1-THP-1_monocytes_were_infected_with_VSV_MOI_0_01_for_indicated_time; aar2824_TableS1.xlsx-Sheet1-THP-1_derived_macrophages_were_infected_with_VSV_MOI_0_01_for_indicated_time
Caption: http://advances.sciencemag.org/cgi/content/full/4/5/eaar2824/DC1

Genes (81): ATXN3, ATXN3L, BAP1, BRCC3, COPS5, CYLD, JOSD1, JOSD2, MPND, MYSM1, OTUB1, OTUB2, OTUD1, OTUD3, OTUD4, OTUD5, OTUD6A, OTUD6B, PAN2, PRPF8, PSMD14, STAMBP, STAMBPL1, TNFAIP3, UCHL1, UCHL3, UCHL5, USP1, USP10, USP11, USP12, USP13, USP14, USP15, USP16, USP18, USP19, USP2, USP20, USP21, USP22, USP24, USP25, USP26, USP27X, USP28, USP29, USP3, USP30, USP31, USP32, USP33, USP34, USP35, USP36, USP37, USP38, USP39, USP4, USP40, USP42, USP43, USP44, USP45, USP46, USP47, USP48, USP49, USP5, USP50, USP51, USP53, USP54, USP6, USP7, USP8, USP9X, USP9Y, VCPIP1, YOD1, ZRANB1
Column: aar2824_TableS1.xlsx-Sheet1-THP-1_monocytes_were_treated_with_IFNβ_for_indicated_time; aar2824_TableS1.xlsx-Sheet1-THP-1_derived_macrophgages_were_treated_with_IFNβ_for_indicated_time
Caption: http://advances.sciencemag.org/cgi/content/full/4/5/eaar2824/DC1

Genes (82): ATXN3, ATXN3L, BAP1, BRCC3, COPS5, CYLD, JOSD1, JOSD2, MPND, MYSM1, OTUB1, OTUB2, OTUD1, OTUD3, OTUD4, OTUD5, OTUD6A, OTUD6B, PAN2, PRPF8, PSMD14, STAMBP, STAMBPL1, TNFAIP3, UCHL1, UCHL3, UCHL5, USP1, USP10, USP11, USP12, USP13, USP14, USP15, USP16, USP18, USP19, USP2, USP20, USP21, USP22, USP24, USP25, USP26, USP27X, USP28, USP29, USP3, USP30, USP31, USP32, USP33, USP34, USP35, USP36, USP37, USP38, USP39, USP4, USP40, USP42, USP43, USP44, USP45, USP46, USP47, USP48, USP49, USP5, USP50, USP51, USP53, USP54, USP6, USP7, USP8, USP9X, USP9Y, USPL1, VCPIP1, YOD1, ZRANB1
Column: aar2824_TableS1.xlsx-Sheet1-PBMC_cells_were_treated_with_VSV_HSV-1_and_IFNβ_at_particular_time_qRT-PCR_analysis_of_DUBs_mRNA_and_normalized_to_0h_control
Caption: http://advances.sciencemag.org/cgi/content/full/4/5/eaar2824/DC1

Paper: PMC5931765
